Paper: PMC12354555
Gene lists read by software from the paper's tables and supplementary files (Rummagene). Names were converted to human gene symbols, whatever the organism studied; row order is not kept.

Column: fbinf-05-1605681.nxml-TABLE_3-mRNA
Genes (20): SUPT4H1 PMF1-BGLAP MACROD2 MLLT6 ADAMTS9 TPSG1 SLC28A3 TNFRSF8 SINHCAF OBI1 PGM5 SRD5A3 CDKN2B TMEM243 MBP MYCBP ZNRF3 MYO1B DICER1 COPS8

Column: Supplementaryfile1.docx-0-Up-regulated_mRNAs
Genes (20): SERPINB4 APOBEC3B IGFL1 EN1 IVL RARRES1 HOXC13 KIF4B NMU COXFA4L3 TEX101 TOP2A E2F8 SLC28A3 SHISA2 PRC1 EMC6 FOXA1 KRT6A SERPINB3

Column: Supplementaryfile1.docx-0-Down-regulated_mRNAs
Genes (20): OR2A12 PRDM14 CAPNS1 NOD2 GATA1 CDC25B NHLRC4 DNER SLC25A28 MYH11 NSUN5 SUPV3L1 CHRNA9 EIF3L NR4A1 GFRA1 SPACA7 EDC4 SLC25A3 TRPM4
